Paper: PMC10246739
Source: Rummagene, which extracts columns of genes from supplementary tables. Genes are given as human symbols even where the study used another organism, and not in the table's order.

Column: Table_1.XLSX-Table-Unnamed_33
Caption: Click here for additional data file
Genes (5): C2 C3 C4A C5 C6
